Paper: PMC7585910
Source: Rummagene, which extracts columns of genes from supplementary tables. Genes are given as human symbols even where the study used another organism, and not in the table's order.

Column: jat-27-1068.nxml--Gene
Caption: **Table 1**  Sub-module genes and degree in PPI networksNodesTYROBPCSF1RCD14CD163C1QAC1QBC1QC
Genes (8): ACP2, ASGR1, CD33, CYP27A1, FUCA1, GMIP, PLA2G7, SCD

Column: jat-27-1068.nxml--Gene_1
Caption: **Table 1**  Sub-module genes and degree in PPI networksNodesTYROBPCSF1RCD14CD163C1QAC1QBC1QC
Genes (8): GRINA, IGFBP6, ITGA8, LY96, PKD2L1, SEMA4A, TCN2, TMEM37

Column: jat-27-1068.nxml--Unnamed_0
Caption: **Table 1**  Sub-module genes and degree in PPI networksNodesTYROBPCSF1RCD14CD163C1QAC1QBC1QC
Genes (9): COL12A1, COL13A1, COL14A1, COL16A1, COL1A2, COL21A1, COL4A2, COL4A5, COL8A1

Column: jat-27-1068.nxml--ModuleC
Caption: **Table 1**  Sub-module genes and degree in PPI networksNodesTYROBPCSF1RCD14CD163C1QAC1QBC1QC
Genes (8): ADCY3, C5AR1, CXCL1, CXCL10, CXCL16, CXCL2, CXCR4, FPR1

Column: jat-27-1068.nxml--Unnamed_6
Caption: **Table 1**  Sub-module genes and degree in PPI networksNodesTYROBPCSF1RCD14CD163C1QAC1QBC1QC
Genes (7): C1QA, C1QB, C1QC, CD14, CD163, CSF1R, TYROBP
